Source: Rummagene, which extracts columns of genes from supplementary tables. Genes are given as human symbols even where the study used another organism, and not in the table's order.

Genes (5): MT-ND2 MT-CO2 TWF1 MT-CO1 MT-CO3
Column: 2bae51aaf5a3f3c612a1c7fb17148e1c_genetics.112.143719-3.pdf-0-Gene; 2d9a7f3def708a7dd360f6e3bbcbc965_genetics.112.143719-1.pdf-23-Gene; 483.pdf-26-Gene; 483.pdf-57-Gene
Caption: Supporting Information

Genes (7): MT-ND5 MT-ND4 MT-ND6 MT-ND1 MT-CO3 MT-ND3 MT-ND4L
Column: 2bae51aaf5a3f3c612a1c7fb17148e1c_genetics.112.143719-3.pdf-1-COIII; 2d9a7f3def708a7dd360f6e3bbcbc965_genetics.112.143719-1.pdf-24-COIII; 483.pdf-27-COIII; 483.pdf-58-COIII
Caption: Supporting Information

Paper: PMC3454878
